Gene lists read by software from the paper's tables and supplementary files (Rummagene). Names were converted to human gene symbols, whatever the organism studied; row order is not kept.

Genes (5): GAPDH, PLIN2, PLIN3, TIMP1, MMP2
Column: v1.xml-Table_1-Unnamed_0

Paper: PMC2913969
